Paper: PMC6589740
Source: Rummagene, which extracts columns of genes from supplementary tables. Genes are given as human symbols even where the study used another organism, and not in the table's order.

Column: WJG-25-2947.nxml--Gene_symbol
Caption: FUT**8**  Genes with expression patterns that correlate positively with the FUT8 geneIQGAP1HACD4APOBEC3CELF4HAPLN3TRERF1WIPF1RAB31FMNL3SYT11
Genes (10): FMNL3, RAB31, IQGAP1, TRERF1, ELF4, HAPLN3, SYT11, WIPF1, APOBEC3C, HACD4
